Source: Rummagene, which extracts columns of genes from supplementary tables. Genes are given as human symbols even where the study used another organism, and not in the table's order.

Genes (15): SMPD2 KLC1 VPS13C SLC5A2 MTCL1 TAS1R1 SERTAD2 NOTCH4 TRIM45 HELQ MCHR1 TNFRSF25 C16orf96 ACAP3 PDE10A
Column: EHF2-9-2997-s001.pdf-12-Unnamed_1
Caption: Stepwise results of the genetic quality controls procedures are presented in Table **S1**  Table S1. Summary information of the genetic data clean‐up procedures performed prior to statistical analysis Table S2. List of GWAS conducted Table S3. Descriptive statistics of the CHARM‐Preserved study according to genetic variant rs66886237 genotypes at 8p21.3 Table S4. Association results for the composite of cardiovascular death or heart failure hospitalisation in the CHARM studies for the leading genetic variant rs664669 at 3q13.13 Table S5. Effect of candesartan on the composite cardiovascular endpoint of CV death or hospitalisation for heart failure in the CHARM studies, according to genetic subgroups for the leading genetic variant rs664669 at 3q13.13. Table S6. Gene level collapsing models Table S7. Genome‐wide gene‐level collapsing analysis top results Figure S1. MDS plots for genetic ancestry Figure S2. Manhattan plot of the GWAS with 1,371 patients from the candesartan arms of the CHARM‐Overall program tested for association with time to cardiovascular death or heart failure hospitalisation using Cox proportional hazards regression with adjustment for principal components for genetic ancestry, age, and sex. There were 5,015,431 genotyped and imputed genetic variants of MAF ≥ 5%. The dashed line marks P = 5 × 10–8. Figure S3. Regional plots Figure S4. QQ plots Figure S5. P values QQ plot for genome‐wide gene‐level collapsing analysis. Figure S6. Colocalization plot between locus 8p21.3 associated with the composite cardiovascular endpoint in the CHARM‐Preserved study and with results from the cardiomyopathy GWAS from the FinnGen project  Click here for additional data file

Genes (14): PPP1R3F KDM2A MYOD1 SHKBP1 NPHP4 PRMT9 ERN2 STRN3 MXRA5 CRISP1 RASSF7 MGAT1 MCPH1 TRPV2
Column: EHF2-9-2997-s001.pdf-13-Unnamed_1

Genes (16): PLCXD2 RETNLB IFT57 GUCA1C TRAT1 NECTIN3 DZIP3 HHLA2 CIP2A DPPA2 MORC1 DPPA4 ZBED2 CD47 MYH15 CD96
Column: EHF2-9-2997-s001.pdf-16-Gene

Paper: PMC9715825
